Paper: PMC12749931
Source: Rummagene, which extracts columns of genes from supplementary tables. Genes are given as human symbols even where the study used another organism, and not in the table's order.

Column: 41467_2025_66266_MOESM1_ESM.pdf-1-Gene
Genes (35): ABCC9 AKAP9 ANKRD36 ANKRD36B ARHGEF3 ASTN2 BRAP CD83 CDK5RAP3 DBF4 FCGR2A FGL2 GJA1 HCLS1 HEG1 HLA-DPA1 HLA-DPB1 IFI44 JUN L2HGDH LHFPL6 LSP1 METTL21A NDFIP2 NPIPB3 ODF2L PDGFRA PECAM1 PPWD1 PRR14L SHISA9 SRSF3 TWF2 URGCP ZNF140

Column: 41467_2025_66266_MOESM1_ESM.pdf-2-MTRNR2L2
Genes (18): CD24 DHCR7 DSP EHF FKBP4 HMGN2 KRT15 KRT7 MIF MYL12B PPIA PTMA RPL23A S100A6 SINHCAF STRAP TM4SF1 TMSB4X

Column: 41467_2025_66266_MOESM1_ESM.pdf-3-Gene
Genes (38): A2M ACKR1 APOC1 APOE AQP1 BGN C1QA C1QB C1QC CFD COL1A1 COL1A2 COL3A1 COL6A2 DCN FABP4 FTL H4C3 HMGB2 HMGN2 HSPG2 IGFBP7 LUM LYZ MKI67 PLVAP PTTG1 RAMP2 RGS5 SFRP2 SPARCL1 STMN1 TUBA1B TUBB TYMS TYROBP UBE2C VWF

Column: 41467_2025_66266_MOESM1_ESM.pdf-4-CCL3L1
Genes (32): ACTA2 AZGP1 CCN1 CLDN4 CTSW DST ECRG4 ELF3 FGFBP2 GNLY GZMB JCHAIN KLRD1 KRT14 KRT17 KRT19 MGP MMP7 MS4A1 MYLK NKG7 PIP PRF1 SAA1 SCGB1D2 SCGB2A2 TAGLN TFF1 TFF3 TYROBP XCL1 XCL2

Column: 41467_2025_66266_MOESM1_ESM.pdf-5-HLA-DRA
Genes (17): BANK1 CCL5 CD37 CD3D CD3E CD74 CD83 CXCR4 DUSP2 GZMK HLA-DQA1 HLA-DQB1 HLA-DRB1 IL32 IL7R RGCC TNFAIP3
